Paper: PMC11059161
Gene lists read by software from the paper's tables and supplementary files (Rummagene). Names were converted to human gene symbols, whatever the organism studied; row order is not kept.

Column: 41467_2024_46834_MOESM5_ESM.xlsx-S3-Protein
Genes (39): GAS1 A4GALT EGFR POGLUT3 IRF3 CTRB1 TNFRSF10B F2 CTSS COMMD7 ULK3 SFTPB PDCD6 LAYN DDX39B PLAUR PTGR1 VARS1 FGFR3 CD160 NSF CPNE1 MST1 MAPRE1 GDI2 NUCB1 SEMA4A SNUPN GSTM4 TLR1 AOC2 ABO PDXK ASIP C4A RALB CTSF PTPN9 ISLR2

Column: 41467_2024_46834_MOESM5_ESM.xlsx-S4-Protein
Genes (38): ISLR2 VARS1 RALB GDI2 A4GALT PDCD6 CPNE1 GAS1 MAPRE1 CTRB1 CTSS CTSF CD160 ABO EGFR SEMA4A PTPN9 COMMD7 NSF ASIP GSTM4 POGLUT3 F2 MST1 PDXK SNUPN AOC2 ULK3 PLAUR NUCB1 LAYN FGFR3 DDX39B TLR1 PTGR1 IRF3 C4A SFTPB

Column: 41467_2024_46834_MOESM5_ESM.xlsx-S5-Protein
Genes (26): TLR1 CPN1 NUCB1 GDI2 VARS1 ISLR2 PLAUR CD160 PDXK C4A PTGR1 TNFRSF10B FGFR3 POGLUT3 LAYN A4GALT PTPN9 RALB ABO F2 CTSS ULK3 SSPN CTSF ASIP NSF

Column: 41467_2024_46834_MOESM5_ESM.xlsx-S6-Protein
Genes (7): PLAUR VARS1 CTSF MAPRE1 PDXK ASIP A4GALT

Column: 41467_2024_46834_MOESM5_ESM.xlsx-S7-Protein
Genes (40): TLR1 MST1 LAYN FGFR3 COMMD7 POGLUT3 CTSF PTGR1 CTRB1 ANXA4 CPNE1 ULK3 GAS1 STAT3 PDXK F2 TFPI ABO CTSS ISLR2 VARS1 PROS1 GSTM4 RALB EGFR PLAUR GDI2 CASP8 ASIP PTPN9 SNUPN PDCD6 A4GALT C4A AOC2 DDX39B SFTPB NSF IRF3 NUCB1
